Paper: PMC11907984
Source: Rummagene, which extracts columns of genes from supplementary tables. Genes are given as human symbols even where the study used another organism, and not in the table's order.

Column: 13148_2025_Article_1852.nxml-Table_2-CBXs
Genes (8): CBX1, CBX2, CBX3, CBX4, CBX5, CBX6, CBX7, CBX8
